Paper: PMC8686574
Source: Rummagene, which extracts columns of genes from supplementary tables. Genes are given as human symbols even where the study used another organism, and not in the table's order.

Column: 40246_2021_369_MOESM1_ESM.docx-1-Gene
Caption: EDTA tubes, buccal swab, urine, saliva, hair, and nail samples were collected (Additional file **1**)  Additional file 1. Supplementary Tables S1-S3 and Figures S1-S5
Genes (18): RBFOX1, PTEN, ZBTB20, HUWE1, USP7, KIF1A, PIGA, COL11A1, SMARCA2, PDCD10, SMARCA4, CACNA1C, COL6A3, TPM1, NRXN2, PTPN11, DLL4, IFT172

Column: 40246_2021_369_MOESM1_ESM.docx-2-Gene
Caption: EDTA tubes, buccal swab, urine, saliva, hair, and nail samples were collected (Additional file **1**)  Additional file 1. Supplementary Tables S1-S3 and Figures S1-S5
Genes (5): IQSEC2, COL11A1, CACNA1C, PTPN11, USP7
